Paper: PMC1929077
Gene lists read by software from the paper's tables and supplementary files (Rummagene). Names were converted to human gene symbols, whatever the organism studied; row order is not kept.

Column: 1471-2164-8-190-S2.xls-Sheet1-Gene_Symbol
Caption: Additional file 2Overview of 3215 sequences submitted to GenBank and dbEST. Excel file giving a detailed overview of the panel of 3215 marmoset ESTs. From left to right the columns indicate the name of the EST clone, the corresponding gene symbol and aliases. The column "source" indicates if the sequence was mappable to a genome, could be assigned a gene name or not or contained a (partial) ORF. The next columns indicate the GenBank Accession number and whether the sequence was submitted to GenBank of dbEST. Finally, the last 2 columns indicate whether the sequence is represented on the marmoset array and if so by which probe set(s)  Click here for file
Genes (1981): ADGRB3, GMPPA, OLIG1, VPS9D1, HIP1R, RHOA, TSPAN7, AQP4, MAFG, OPN4, PRPF40A, SLC6A1, TNPO3, STAT5B, GRIN1, TFRC, PAAF1, COASY, YWHAQ, PRUNE2, TM4SF1, SHTN1, TECPR2, RAP1GAP, CREB3, CDK14, VDAC2, TMEM9B, STAB1, NDUFAF7, AGPAT5, YEATS4, FRMD4A, NISCH, NPTN, ROGDI, ASNSD1, RB1, RBM7, TSC22D3, CELF3, MTOR, CIAPIN1, EEF1G, PAF1, STK40, TTYH3, PIH1D1, DVL3, LRRC20, BCKDHA, PDK4, KLHL7, ABCC5, SERGEF, SIRT2, ALDH2, CNPPD1, ABHD16A, AKR1A1, IL11RA, PHF3, POR, CLCN7, PNPLA6, WDR45B, SETD7, GLS, PSMD12, NAA25, ITPKA, EIF2AK1, CORO7, IP6K2, ST3GAL3, HNRNPDL, SMARCA2, DOCK3, UCHL5, PEX6, AK2, DTX4, RAB15, OSCP1, MECP2, BCL2L1, MAU2, OSTC, VPS26A, ITM2B, CDC123, CEBPG, GALNT12, SLC66A2, SLC6A15, CYCS, POLD2, SLC4A2, JCHAIN, GABRA5, FBXO16, SIK2, FGF17, OTUD5, PPP1R10, SRSF3, VPS36, VAV3, CABP1, IMMT, SLITRK1, GNG7, KPNA6, SENP3, DNAJB5, AP3B1, CASP9, ATL1, DBN1, MRAS, LMAN2, AMIGO2, RGN, NFE2L3, MAN1B1, RPL21, RPE, RUSF1, GALK2, CADPS, CHD5, PPP2CA, ZBTB14, SDSL, DAGLB, MICA, INTS4, RAB6B, OGDH, SLC1A4, EGFL7, GNG12, SRP9, CAMK2G, SNX2, HDAC8, XPC, VAV2, RASSF5, TVP23B, GLIS2, NAV2, RAMAC, PRMT1, VCL, FNBP1, MTG2, SZT2, FOCAD, NEIL1, COPZ1, NECAP1, ANAPC7, PLEKHG5, CSDC2, LDLRAD2, CACNA1B, SCAF11, PCDHA9, RPL10, CXCL12, VPS28, HIBCH, RCC1, CACNB1, PACSIN1, RABGGTA, CAPZA2, PGCKA1, CPNE5, ZNF574, SLC2A13, SHC1, RND1, CDHR1, TTC1, SNRPC, TLE5, AMIGO3, HACL1, SUSD4, SLC25A32, BCLAF1, FERMT2, SH2D3C, SNAP25, GAPVD1, MDH2, EXOSC9, APPL1, UBE2D2, TRIM28, SKP1, TEDC2, MYT1L, ZC3H8, RBM34, HSD17B4, SLC22A23, MACF1, SLC26A11, PRR14, RUBCN, SLC30A9, MTARC2, GTPBP4, TMEM255A, SLC75A1, FAM13B, CRHR1, LGI1, SURF6, NELFCD, PSMC6, RLF, CAPG, USP9X, UBE2R2, GOLM2, ACACA, BCCIP, PPP1R16B, SAMD11, CSNK1G3, FAM53C, ZFP1, LYPLA1, CDC42EP1, CKAP5, SLC9A6, CYFIP1, TMEM115, PIP4P2, N4BP2L1, BORCS7, STK32C, EPRS1, CRYL1, EPHB6, FAXDC2, PLPBP, DGCR6L, SET, TFEB, STX5, P4HTM, ADGRL1, DALRD3, SCN3A, MXRA7, FDFT1, GLO1, SSBP3, CCDC6, AAAS, CHCHD6, TRAPPC2, HMBS, SYN2, ENC1, DGCR2, UPRT, DXO, FAM117B, PPP1R12B, BNIP3, TMEM184B, CNTN4, ADH5, ZFTRAF1, ZC3H18, FLNA, FASTKD2, PIGT, IP6K1, LIN7C, GIT1, RAB2B, ZNF398, ARPC5, KLHL2, ACSS1, SLC25A29, SLC24A3, SCRN1, IGDCC3, GOLGA7, AMOTL2, NME7, ANKRD34A, TMEM50A, CRTAC1, GPM6A, PPP2R5D, PRMT3, PPT1, RWDD4, DUSP6, ARC, PNRC1, TTC21A, VPS25, MCM2, PANX2, SERPINA1, RUFY3, RUVBL2, PRTFDC1, GNPDA2, GUCY1B1, SESN2, METAP2, PSMD10, SF3A1, SPTBN1, CLK3, WDR75, CHCHD2, EIF3E, P2RY14, COX11, SDF4, TRAK2, TMEM127, CLK1, SLC39A6, UBE2E1, TONSL, NDUFV1, PRKAG1, TTYH2, LDHB, SCN1A, AGPAT3, TTC3, ST6GALNAC6, KIT, SLC52A2, SMARCA4, CCM2, MRPL42, ACACB, SNX21, LAPTM5, RIMS4, PCBP1, EPHA2, EIF1, PLEKHA3, OPRL1, CDC50A, TTC4, RNF123, ETV5, GET1, EPAS1, ERCC2, INF2, RASSF1, TTYH1, KIF1B, ASL, PCF11, UNG, FSCN1, BCLAF3, CBX7, DLK2, CLASP2, ZFPM2, GET4, BAIAP2, ATP6V0C, GLCCI1, EIF5B, SYNE2, PCYOX1L, HACD2, SLC26A6, SNX16, CKAP4, ANKH, NCALD, DISP1, TSR1, EXTL3, C5orf15, ZNF133, FAM114A2, NAV1, LRFN4, KIAA0513, SKIC8, RABGEF1, THOC3, ARHGEF25, SPOUT1, ERCC8, ADGRG1, HDAC9, API5, RAB3A, RPL3, VMA22, SPHK2, RAVER1, RABEP1, ZMAT4, MAP7, ADK, IL18BP, PPP2CB, ATP13A3, SLC25A14, LRRC41, ACO1, KIAA1191, SH3GLB1, TAFA2, TOM1, EIF5, RYR3, CHGB, EIF3L, TRPC4, LUM, SDHD, ECSIT, PIAS3, NT5DC3, CALM1, TOMM70, TBC1D1, AGT, XYLT2, FUCA1, TUBGCP2, SUCLA2, NAT14, MXD4, AACS, WRNIP1, GNAZ, IMPDH2, SQLE, FADS3, ADCK5, KCNH3, HADHB, VPS39, AFF2, PTPRB, UBAC1, CMAS, GABRG2, RMP64, TMEM125, HDHD5, UBE3A, SEMA4A, EIF4E, MSN, EPS15, AHCY, FAM53A, GGH, SLC7A5, LAPTM4B, COPB1, MLYCD, CHD9, ITGB2, NIPSNAP3A, METTL9, MTMR12, IPO5, SULF2, TMEM109, GGA1, SH3GL2, LARP4B, RFX2, CHMP1A, ECD, PPAT, TMEM132D, TSPOAP1, PJA1, DEPDC7, SLC25A23, ADA, GPNMB, PSMD4, CCND3, COPS3, GPAA1, ANKS1A, TCEA1, ANTXR1, FYN, ZNF12, WIF1, UBE2A, ZNF408, TAF1A, TRAF7, PHF2, HIRA, NARS1, PAK6, MYCN, CCNL1, SCAF8, FES, PURB, TECR, VTN, WDR41, EMC4, PCBP4, CHMP6, CUL7, NPTX2, CST1, RIPOR1, SLC35B2, MAP3K5, NETO2, AMPD2, SNX1, PDK2, VRK2, CBX6, CD151, EBAG9, RAB5A, STAMBP, MSC, CXXC5, LGALS8, COQ4, TRIP6, TBCE, HSPA14, DCLK2, DAPK1, ADPRS, SRSF5, GTF2H4, KAT2A, GNB5, ATP6V0B, ZBTB33, VSIR, RECQL, SCN1B, SARS2, ANKHD1-EIF4EBP3, TBC1D25, NUDT2, BECN1, TNRC6A, ITPK1, AKAP11, C3orf18, HYOU1, UCHL1, DDX41, TRIM23, ACD, TMEM71, GBA2, MYH10, CEBPA, SOD2, NUDCD3, SNW1, GPRASP1, EFNB2, TRMT61A, PWWP3B, DHX30, KCNQ2, OAT, LSS, CTSB, ACADS, SEMA4F, ARMC8, RAP2A, B3GALT4, PPP1R3F, ABHD6, WRAP73, AP2A2, TPRKB, CLK2, GPR108, MPHOSPH8, HTRA3, NEUROD1, MMP13, P4HB, PLEKHG3, SMARCA1, SLC61A1, STARD7, USP6NL, TRMT13, SLC39A13, ORMDL1, TRPM2, TANC2, TMEM80, CRTC1, PDIA3, TMEM100, ZSWIM6, COX4I1, ACOT7, CMTM4, DAP3, BEND6, ZFAND5, IQCK, ASPH, POMP, SAAL1, YWHAZ, C1orf141, MTMR6, CAMK1G, PRKCA, ASIC2, PELI3, SERPING1, SSBP2, FNDC5, SNX11, TBC1D13, REPIN1, TAMM41, VAMP3, ZFYVE21, FSTL1, MYL6, PRRC2B, APEH, GATAD2A, RAPGEF2, C9orf78, BTBD6, SFSWAP, EDC4, DPP4, GALNT17, LEPROTL1, DNALI1, CHCHD4, BCL2L13, BCKDK, MAPT, PYGO2, ARNT2, GABARAPL1, GPM6B, GJB6, JMJD1C, MRPS25, CACNG3, MAP4K5, ARL4D, STX1A, MANBAL, SLBP, MPI, TM2D3, MFGE8, RTKN, ARHGEF12, CCT4, NSMCE3, NPRL3, CRAT, PCSK1, CARM1, LRRC14, CYTH1, CEP15, MID2, RBM39, MICAL2, CIART, C19orf12, RAB14, PICALM, YTHDC2, SNTB2, PLPP2, DCAF5, PRMT2, TAF9, ANAPC15, LANCL2, BCAT2, PAK1, GLUL, INPP5F, ABHD4, ADARB2, DQX1, SF3B1, SNX14, QDPR, DEAF1, PPIA, ARL8B, TMX2, TUSC3, HSPA4L, UBR3, INTS6, OGA, TCEAL7, ESYT2, UBXN6, ZMAT2, IFT52, SNAP47, PPARD, DYNC1H1, DBNDD2, TP53I11, CTSA, CORO6, SGTA, KCNF1, SHISAL1, HAPLN4, ATP11A, YWHAB, MAP1LC3B, NTRK2, GDAP1, NXF1, P2RX5, DDX1, MAP9, SH2D1A, CLSTN3, ILK, SYPL1, CYFIP2, RNF26, MGME1, SCRT1, HTT, CHN1, PCID2, ADCY9, TOGARAM1, FLT3LG, KLHL9, SEMA3E, SNAPC2, ZFYVE1, NTMT1, SHISA5, TUFM, RWDD2B, PCNT, ZNF76, ELOF1, TPM1, SLC6A13, SORD, CTH, ATP6V1A, FBXO38, ZFAND6, ANXA5, GAREM2, GJB1, CLN3, MAP2K5, CTSD, PCSK7, IGSF21, ACSL4, PA2G4, CAP2, PTP4A1, ARMCX1, CDK5RAP2, SIGMAR1, PDP1, ARAF, KCNJ13, HOMER3, BNIP3L, PIP5K1C, SLC35H1, DDX49, DBNDD1, SYT11, SDS, FBXO8, LYPLA2, FOXRED1, LRRC46, MLLT11, SEC13, TSSC4, DDAH1, SELP, FBXO21, ANKS3, CDK16, GNRH1, TESK1, SCG3, NUDT21, HDGF, OCA2, SRP72, ATF6B, ARF5, GNA12, FAAP100, FOXO4, KDM4D, PAIP2, MFSD12, RAB11FIP4, MET, JPT2, FOXG1, RPS16, TMEM98, SPRY1, COPE, BIN1, ZMPSTE24, RLIG1, RGL2, PHC2, CNPY2, BMPR2, SUCLG2, ATR, TRRAP, SPART, DYRK3, MANSC1, SYNJ2, SNX3, G3BP2, ARHGEF6, RAB22A, PSMB3, CLASP1, DCTN1, PPP1CC, UBALD1, VPS41, CAPN2, CCT8, PGAM1, TRIM44, SMC3, DIP2B, UBE2L3, GOLGA7B, NOP16, ZRANB2, ALG1, BLCAP, MAPK8IP3, CUX1, CDC7, PPAN, OTUD1, CCZ1B, CYB561A3, MTFR1L, BRF1, SCCPDH, CHORDC1, RECQL4, TMEM47, PEX16, TBC1D14, BPNT1, OSBPL3, ZFR, ARMCX2, CANX, PGAP3, STRADA, ABCA2, SLC8A2, CGGBP1, APMAP, MAF1, CHI3L1, CPNE6, SNPH, VBP1, MRPS2, SF1, RNPEPL1, HLA-DMB, PYCR2, EIF2A, GGA3, MTRF1, SLC25A6, ST13, FTHL17, SEMA5A, GLDN, EFNB1, DNAJB12, ELMOD3, AUP1, STAG2, GFPT1, MVD, TMEM164, PER1, HLA-A, CAPN10, ABLIM1, STARD3, CPNE7, ENOX1, ZNF346, COL6A2, IFIH1, GABRB3, LAMP1, HSPA5, RPL29, RGS5, SRI, PKP1, RAB11FIP2, LOXL1, ITGB4, MGAT1, RPH3AL, PCED1A, CAMLG, UBR1, FAM32A, NR1D1, CYBC1, MEPCE, HDAC5, SGSM3, RANBP10, AP1B1, CNIH1, MTHFR, GPD1, FIBP, CCDC82, CRMP1, B3GALNT1, PTOV1, VPS18, STOX2, OARD1, DNAJB2, PARD6A, RUSC1, TMEFF2, HERC2, NECTIN1, C3, MAST3, ENAH, LDB2, MRPL14, MPZL2, GLB1, ALDH7A1, SND1, PI4KA, SLC2A12, PPM1B, MLST8, LRRC58, COMT, ATP11B, HS2ST1, CADM3, SEZ6L2, FADD, SYT3, RAP1GDS1, ZNF582, FBXO10, ANAPC2, DHCR7, SHQ1, ATG16L1, PRPSAP1, EXTL2, GALNT9, TRIM33, EIF1AX, PISD, CCDC22, KHDC4, TSPAN6, POLM, L3MBTL2, ERAL1, LASP1, HTR2C, CSNK1A1, ALOXE3, NOXO1, COPS2, TOP2B, AKAP7, CCDC116, PGRMC1, RIMS3, CHMP2B, NIPSNAP2, HNRNPF, HMCES, AGL, NEFL, CAMSAP2, KPTN, ALAS2, PSMA1, WDR3, CCKBR, DNPEP, SNX17, SAE1, LUZP1, ZFP91, FTH1, ATP5MC2, POLR1E, RNF38, ADHFE1, TP53BP1, VAT1, PKNOX1, NCOA1, CHAMP1, SLC25A12, CSNK1D, KCNMA1, PPHLN1, POLR3F, SMPD3, TPI1, LUC7L, GSKIP, MVB12B, IGDCC4, ANXA6, RALBP1, CC2D1A, PLPPR2, ZDHHC16, BIRC2, KTN1, FYRD1, NELFE, MRPL38, SLC25A28, TRPC4AP, HSPBP1, OTUD6B, PAICS, SLC25A22, PTPA, PPP1CB, ACTR2, LRPAP1, PSMD13, ARMC1, GABRD, SYNJ1, PRP4K, RAPGEFL1, HPCAL1, KLF16, AIG1, EIF4ENIF1, IARS1, PARP3, FXYD6, PSIP1, ARL6IP1, PIGO, MPV17, COG5, ITPRID2, COMMD5, CA4, CDK17, ARRDC3, B3GALT6, TOP3B, DPM2, XRCC6, ARPP19, PLTP, PPOX, SCHIP1, EMCN, BOLA1, DSTYK, HSDL1, ARHGAP11A, OSER1, IGSF1, ASMTL, C6orf89, MEMO1, ARL15, LENG8, TMEM106B, ZCCHC10, NADK, NACC1, NSG1, LAS1L, HGSNAT, RAB40B, DSTN, ZPR1, MFF, DUSP26, UCK1, PLD2, OTUB1, UBA1, TMC4, BET1L, PDE4B, MCF2L2, SDR39U1, LAPTM4A, FEZ2, PEF1, RAPGEF5, C7orf25, MAGEH1, CFAP91, GAA, STMN3, KANK1, HERPUD1, RNF31, BABAM1, BCL2L2, NCOR1, SPRN, LIPA, EP400, PSMB5, JAK2, RTL5, RHOD, GPS1, ICA1, DBNL, ADRM1, GMPR2, PKMYT1, FAM234B, PIP5K1B, PEX11B, PTBP1, KHNYN, CD9, LHX2, F3, IQSEC1, TSPAN17, TACC1, TBP, FTSJ3, RHOB, YJU2B, RAI1, RAD23A, SORT1, SNX6, GRAMD1C, ESAM, CCDC106, TLK1, SLC23A2, FEZ1, FGFRL1, MTMR2, KLHDC3, SSH3, SKA2, MLH1, CNN3, FBF1, NKAPD1, PLIN2, SPMIP4, L1CAM, NAGPA, GATD3, TMEM123, MCRS1, EXOSC10, MAP1S, SBF1, SMC1A, SLC25A39, NKIRAS1, NFIL3, SMDT1, TSC2, NUBP2, HECTD3, PSMD3, NPY1R, CRY2, NUP54, PTPRG, AARS2, PPP1R7, ZNF500, ZNF630, RNF167, TLCD3B, THOP1, CYB5R1, GPN3, CTBP1, MSRA, ABCD1, CYP20A1, TMEM229B, ADAM9, NOS1AP, EID1, ADISSP, PEX14, CIPC, FNTB, TMCO6, MINPP1, PSMC2, MAMLD1, TEF, LGALS3BP, RANBP2, TMED10, KIF21B, AP4B1, DNM3, POLR2C, NAP1L1, INO80, FNBP4, MTG1, CSTPP1, PRSS12, CTNNA1, FGF2, TIMM50, AGPAT2, UBALD2, SSB, BTN2A1, RCAN1, NMT1, ALDH4A1, KDM5B, JOSD1, ITM2C, TMEM94, TP53INP2, BRPF3, SCAMP1, RTL8C, SLC17A7, PPIL2, WNK2, PFKL, NTNG1, CCDC28A, GPR19, FDXR, PCSK2, TLE1, SERPINI1, PLXNA2, BZW2, AP2M1, CELSR2, SYNGR1, RTL10, NGEF, MAPK3, RNF4, RETREG2, NCLN, WDR45, CDC42, LANCL1, PTMS, PDIA4, ALKBH1, SLC25A11, PDS5A, RBM4, LARS1, UTP11, NAP1L4, CORO1B, OCIAD1, PLCB1, CEP170B, RFC5, OSGEPL1, PEX7, SRGAP2, PLPP7, TRIM9, TBC1D10A, RBM5, RAB39B, MINK1, FBXO31, KLC2, CUX2, STX18, SLC22A8, SLC39A12, RPL8, SLC60A1, CD44, PURA, VDAC3, MICAL1, GPX3, SART3, TRAPPC9, ATP6V1D, TRIM8, CALML4, SNAP91, MAT2A, DIPK1C, ATG9A, VPS45, HERC4, DAZAP1, ABHD14A, UBAC2, AP3S2, STK35, IZUMO4, SYNPR, ACTR6, AP1S1, KLF9, PSMD14, INTS11, KLC4, FAM131A, MLLT10, ERP44, SF3B4, RBMS1, NNAT, TBKBP1, CSPG4, ITGA6, SPSB1, HPCAL4, GNL3L, OAZ2, PNMA2, CSE1L, NCAPD3, GLRB, CLTC, RNPEP, DUS3L, PAK1IP1, TTBK1, OSBPL1A, GOLT1B, TXNDC12, MRTFA, DNAJC9, LRRC7, CNBP, UBL4A, BET1, HARS1, NEU1, JAM3, ARL6, BCL7B, INTS14, DNAJA4, RARA, COBL, MAP2, KLHL21, RGS4, MAPKAP1, EGR3, HIVEP2, RNF34, RPRD1A, SUGP1, TAF1C, RASL11A, MED13, FSD1, ACTN4, MAPKAPK2, CNR1, SALL2, CCT3, ACKR1, TAF6, TKFC, PUF60, ABHD14B, RARG, ALG14, SLC38A5, NUB1, MED7, SARM1, AP1M1, CELF6, CDIP1, ATRN, PEX2, ABCF3, ISCA1, ANXA3, TXNRD1, LIMK1, ADCY3, TBC1D15, INO80C, BEAN1, RNF114, KDSR, PRRC2A, VSTM2L, RAPGEF1, TMBIM1, PSMF1, GLIS3, MICU1, SEC62, ANKFY1, CIAO3, MYH9, IL1RAP, KMT2E, ZBTB1, VLDLR, ZNF488, BCL9, FAH, HMGCR, CNRIP1, SLC25A17, TXN2, PABPC4, GLS2, ACAT2, SEMA6B, SELENOO, WBP1, CNNM3, PPP1R1B, HSP90B1, STAU1, MARS2, KCNIP4, TRMT9B, SRR, BTBD2, IDI1, IGBP1, DDR1, ZNF800, PIK3C2G, SIGLEC5, TGFA, PPP4R3B, KIAA1671, ABHD12, ADAR, SRP19, MOCS2, CACNA1I, TLR6, PTPRF, HSPD1, POGLUT1, ZNF629, PLXNB1, HLA-DRB1, CLXN, ZNF207, THAP4, ADGRL2, CHST8, LRRC61, FOXN3, RIC8B, SCOC, PTPRU, NUP50, SERPINE2, APCDD1, KIAA1586, PTCH1, ATP6AP2, NOSIP, MRPL45, MRPL43, PPP1R11, XYLT1, WDR73, IKBIP, BTBD7, PGS1, DENND1C, MARF1, MRPL13, ARF4, SIRT7, COL9A2, MRPL10, MAPK8IP1, PIGS, NDFIP1, WDR13, GDE1, VAMP1, ADCK1, MPZL1, SHROOM1, MYEF2, MSH2, ACSBG1, NUP133, FOLH1, EME1, SBDS, PSME3, LRRC59, CA11, NRCAM, SLC6A17, STIM1, VARS2, OS9, SAMM50, PLEKHA2, PDLIM3, TMEM9, PDLIM5, COG1, PDE2A, COL1A2, FCSK, MAN2B1, NUCB1, ATG13, APPL2, ATXN2, TCEA2, PHACTR2, STX3, PRIM2, GBF1, SLC10A3, MCMBP, UBAP2, CDK13, TPRA1, HSPA9, C2CD2L, CHRM1, TERB2, THUMPD2, PCM1, CAMKK2, LIPE, IRAK4, DOLK, GET3, MYCBP2, PRICKLE4, NHERF1, HNMT, TMEM63C, LRRC4C, FUZ, COA7, CTBS, CD200, TFB2M, ST8SIA3, STK25, TMEM143, JAGN1, SLC26A1, APC2, RTL6, HYAL3, GEMIN8, MOCS1, PSMB7, SPOCK3, BMP1, NCAM2, LINGO1, PIP4P1, EIF4E3, TTC27, KCNAB3, AUH, CFAP410, ZNF212, GPC1, PGK1, DOCK4, SPRYD3, AP2A1, GSTM5, CRELD1, HNRNPUL1, UBAP1, FOS, IMP3, VASH1, NFYC, WDCP, CTC1, PFKFB3, LZTR1, SH3BGRL2, SPATA20, BUB3, UROS, SLC39A7, BPTF, ANKHD1, ZHX3, MFN2, CRYM, FKBP1A, RGMA, YWHAG, RBM33, HEXB, KCNS3, MSMO1, DUSP22, SHMT2, IFT27, EYA1, PHTF2, NAP1L3, C11orf58, KARS1, BMPR1A, MRRF, OLA1, OPA1, GLYR1, TNFAIP1, PSEN2, BOP1, CDK10, PJA2, ATG7, CXXC1, RNH1, SUCO, OPCML, GPRC5B, RPSA, RBCK1, CCDC127, SNED1, PRDM2, NLGN3, FADS2, IFT122, PXYLP1, MTURN, CLDN5, BRD4, SPG11, ABL1, WDR74, MMP24, SEC31B, ILRUN, RNFT2, BAIAP3, BCAP31, ALDH1A2, AARS1, CALM2, YTHDF1, GRWD1, TIMM17A, PDHB, BSG, DHRS1, ABT1, KATNIP, KCNS1, MYNN, SERPINA3, DRG2, ADPGK, CFAP20, HGS, RPP25, MEGF11, SMARCAL1, CNTNAP2, PABIR1, ADCY1, VGLL4, GRN, CS, PPP2R2B, NFE2L2, PPP2R2A, REEP2, SP2, SHROOM2, RXRA, ELMO2, ABI2, BCL7A, PDS5B, CAND1, MYOC, TPD52L2, HIGD1A, SLC7A9, WDSUB1, ARL6IP5, PMEPA1, MEGF8, CBX3, MPP2, MRFAP1L1, PLXNA3, VDAC1, BIVM, PPM1M, NFKBIL1, ENG, MTREX, DGKD, SPTSSB, RAVER2, SCFD2, RASD2, GPS2, SRD5A3, FBLN2, RALGPS1, VPS37C, STRIP1, AZIN1, SMUG1, BCAR3, TBC1D9B, RO60, KLHL28, DIS3, SLC25A3, ARL3, KNDC1, TOMM34, CALCA, RBBP7, LTBP1, PHLDB1, QSOX2, SH2D6, LRBA, ARHGAP29, TXNDC15, STOM, SPIN1, RXRG, TEPSIN, JUNB, USP10, PRKCB, PPT2, MTCH2, TYRO3, CSF1R, DPP10, COPS8, TGFB1, GORASP2, KDELR1, ANGPT1, STUB1, KLHL17, MYO1B, CACYBP, BTRC, CLPTM1L, MRPL3, AMOT, BTBD3, AKR1B1, DPH7, ADGRA3, CNTN2, PHF13, GLOD4, ADAM11, SIRPA, NOC2L, CTSC, MTMR14, SMG5, RPL7A, FLOT2, ACTN1, NCKIPSD, AAMP, PLIN3, WDFY3, ATAT1, TNFRSF6B, RAB18, TAOK2, MRPL30, NPDC1, ERLEC1, ERMN, MPP1, LEMD2, RBMX2, PREPL, FBXO25, LDHD, CALB2, MDGA1, DDX52, SRSF6, TNKS, ABCC4, MCFD2, WDR77, ABCA7, TMEM222, KIF21A, PLK2, MBOAT7, PTPN6, KCNJ12, RFXAP, SERP1, PAPOLA, ANK3, ZXDB, RHPN1, C7, UBC, TLN2, UBE2Z, GFOD2, GDI1, HERC1, SLITRK5, ANKRD16, MMD, HMGCS1, RUSC2, NOL8, SLC1A2, FBXO44, SPIRE1, COMMD3, PRKAR1A, TMEM132A, FARSA, NOD2, CYBRD1, MBD1, CASD1, ANK2, HHATL, UBE2L6, SERINC3, NUBP1, PRDX3, TTLL4, YIPF3, NAPRT, EMC2, NABP2, ZNF572, COMMD4, CDKN1B, NOL12, MED21, ARHGAP8, SSR1, CA2, RNF139, AFDN, RAD51D, ADCK2, SRPX, INTS6L, GPI, IDH2, RBM15B, FMR1, RASIP1, ARSA, IRS2, NGB, CFAP61, ATP2A2, B3GNT2, FCHSD1, DOCK7, DIAPH1, SPATA2L, OPALIN, SYNGAP1, GDI2, SNX22, CORO1A, NDUFB5, VIPAS39, THOC5, ITGB5, CSTF2, FURIN, ATP6V0A1, CCHCR1, IDH3B

Column: 1471-2164-8-190.nxml--Gene_Symbol
Caption: A subset of **1**  Marmoset-specific controls on the array. An overview of the marmoset-specific controls present on the array. These controls represent transcripts abundantly expressed in hippocampus and probe sets from both the 3' and the 5' part of the transcript were selected for tiling on the array, as indicated by the probe set IDACTBADD1ALDH9A1CAMK1GCCT8HDAC3LPLLRPAP1PLD3UBE2G2ZAK
Genes (11): ADD1, MAP3K20, ACTB, HDAC3, PLD3, UBE2G2, LRPAP1, LPL, CCT8, CAMK1G, ALDH9A1
